Gene lists read by software from the paper's tables and supplementary files (Rummagene). Names were converted to human gene symbols, whatever the organism studied; row order is not kept.

Genes (38): IFNA1, PCSK9, OGN, MYH2, CDKN2A, RETN, CTSC, GLI1, MUSK, APOD, MDK, XDH, CAPN8, VCAN, SHH, SLC1A7, CNGA3, GRIA1, BIRC7, NAPSA, STRA6, TNNI3, DOK7, TNNT1, CHST6, F10, CFI, IBSP, CD177, CSF2, LGI1, PCSK1N, POSTN, PRSS1, KISS1R, FOXD3, TNNT3, SLC12A5
Column: CAM4-14-e71031-s001.docx-6-Genes

Paper: PMC12336287
